Paper: PMC11406361
Source: Rummagene, which extracts columns of genes from supplementary tables. Genes are given as human symbols even where the study used another organism, and not in the table's order.

Column: main.nxml-Table_1-Name; main.nxml-Table_3-Name
Genes (27): SLC44A1, SLC35G6, SLC35F5, SLC22A2, SLC35E4, SLC47A1, SLC35F2, SLC47A2, SLC22A3, SLC22A5, SLC67A1, SLC35G5, SLC35G2, SLC35G4, SLC22A17, SLC19A3, SLC35F3, SLC35F4, SLC35E1, SLC35G3, SLC19A2, SLC22A4, SLC22A16, SLC44A2, SLC22A1, SLC38A10, SLC22A15

Column: main.nxml-Table_1-Other_names
Genes (18): SLC35G4, SLC35E2B, SLC44A2, SLC35G5, SLC22A15, SLC19A3, SLC67A1, SLC44A1, SLC38A10, SLC35F4, SLC22A5, SLC47A2, SLC22A17, SLC22A4, SLC47A1, SLC35F2, SLC19A2, SLC35G2

Column: main.nxml-Table_2-Transporter
Genes (10): SLC35G4, SLC35F2, SLC35E4, SLC38A10, SLC44A1, SLC35F5, SLC35F3, SLC35G3, SLC35F4, SLC35E1

Column: mmc1.docx-2-Primers_for_restriction_enzyme_cloning_into_pcDNA5_FRT_vector
Genes (19): SLC35F4, SLC22A17, SLC35G3, SLC38A10, HPRT1, SLC35F2, SLC35G6, SLC35F5, SLC22A16, SLC35G2, SLC44A1, SLC35E1, SLC44A2, SLC22A15, SLC35G4, SLC35G5, SLC35E4, SLC67A1, SLC35F3

Column: mmc5.pdf-0-SLC22A1
Genes (26): SLC47A2, SLC22A5, SLC19A3, SLC22A17, SLC67A1, SLC35F5, SLC35G4, SLC38A10, SLC22A15, SLC44A2, SLC22A16, SLC22A2, SLC35G5, SLC35G2, SLC35F2, SLC35F4, SLC22A3, SLC22A4, SLC44A1, SLC47A1, SLC35G3, SLC19A2, SLC35E1, SLC35E4, SLC35F3, SLC35G6
